Paper: PMC10636045 (part 1 of 3)
Source: Rummagene, which extracts columns of genes from supplementary tables. Genes are given as human symbols even where the study used another organism, and not in the table's order.

Column: 41514_2023_122_MOESM1_ESM.xlsx-supplementary_table_2-Unnamed_1
Caption: transcript as bait was re-calculated using donor age as a covariate. This approach identified 75**2**  Supplementary dataset
Genes (749): SLC25A1 LHPP CD63 SLC5A6 CLPTM1L CSTB ADPRS HSPB2 NSDHL VRK3 ERCC1 PIGV NELFCD UTP18 CTSB STIP1 ITPA PSMD4 VPS35L FUNDC2 MBTPS1 MRPS18A EXOC7 PNPO MRPS24 FAU ROM1 CLSTN1 MRPS11 DCTN4 SMPD1 PLAAT3 ASTN2 NECAP2 TIMP1 CD99L2 RPL39L MT1F MIF CYSTM1 SURF4 RPS12 TMEM256 MAGED2 EDC3 CCT4 ACTB FAM32A MARCKSL1 NRBP1 B3GAT1 STT3A UQCRH SF3B5 OAZ2 SPATA2 PADI2 RPL10A EBPL HLA-E KARS1 TYRO3 RPS16 MAPKAPK3 SV2A TYW2 MED9 CTNS NICN1 RNF187 GABARAP HSPB8 ITGB5 RNF185 BCAP31 PET100 MTCH1 NFE2L1 CFL1 AGT LAPTM4A PIGO PSMB6 ERAL1 SPRYD3 SEC22C IFI27L2 SUOX DDX19A MCM2 SMARCD3 ATP6V0E2 RPN2 GPR37L1 ARMH3 BTBD6 DTNBP1 TAX1BP3 COPS7A LCMT2 NDRG2 CNOT8 ZNF580 SSR2 SDHB MPP2 NDUFS3 ELOB ECHS1 ATP6V1F TP53 ALAS1 H2AX NENF CTSA GPX1 WASF2 SNU13 FAM181B RPL13A LOC728392 RPL18 PKM CALR RBM23 ALDOC RPL35 ELOVL1 ANXA6 MED19 BABAM1 TMEM205 PTTG1IP PREB ABHD12 IGFBP2 DCTN2 KCTD1 POLE4 KPNA6 TLCD1 COX4I1 SDF2 RPS2 SNX17 POMGNT1 BRI3 PGD MRPL49 MRPL34 GSS VOPP1 ATP6V0E1 MSN GBA1 TNFRSF1A PDIA6 USP4 COPS9 PJA1 SLC12A4 ECSIT AKR1C3 FAH RPLP0 TCTA TUBA1A ATAT1 LRRC75A NHERF1 CHMP1A ATP5MC1 ATP5MF BLOC1S1 IST1 PSMD8 AKR1A1 VCP GALNT16 ATRAID ATP5F1A EMC10 LCMT1 USP39 MASP1 RPS19 ARMCX6 DDX56 BLVRA CPNE6 BLTP2 MTMR14 NELFE UBE2L6 COX6A1 COMMD6 RNF181 LARGE1 NDUFS6 PRMT5 FKBP4 RPS20 AARS1 TMEM9 TOR3A AHCY FEZ1 MYL6B PRDX2 PATZ1 BCS1L ARFGAP2 UBC CA14 MRPL37 SERGEF TUBA4A RPL27 MRPL46 CSTPP1 RNF8 RPL36 RTL6 PSMB7 KXD1 SRP14 PLAAT4 PRKAG1 ELP3 PPP2R5D MRPL43 TINF2 CMTM5 IFI6 CST3 AKR7A2 POLR2C CLTB ZNF16 TMEM219 RAB34 ASAP3 NDUFB2 TMBIM1 PSMG3 SAMM50 RPL37 SLC50A1 ARPC4 ESYT1 CUEDC2 COX5B COX7A2 LGALS1 EIF3L NUDT16L1 RACK1 COX10 PFN1 SERF2 MPDU1 FIS1 FGGY GNPTG STRIP1 POLDIP2 ANAPC10 ATP5MG ABCF2 NME2 MIF4GD RAN TMEM176B NDRG1 RPL8 SUPT4H1 SEC24C HDAC11 ENHO ERP29 RANGRF SELENOH TUBA1B STK40 APEH TMEM132C SLC35F6 PSMB5 FCGRT UBL5 UBB DYNLT1 AP2S1 ERGIC3 PAM16 MTA2 UBE2T TPI1 NIPSNAP1 HINT1 LAMTOR5 RPL30 CUTA PFDN1 RPL24 GAPDH CTSF PCCB ALDH1L1 LITAF GAREM2 KCTD21 H4C3 ABHD14A RAB11FIP5 EFTUD2 RPSA2 DDT PSMB4 IRF9 SQSTM1 BCL7B SEC61A1 PXDC1 RBX1 MR1 TMT1B NDUFA2 SQOR DMAC2 PEPD PRDX1 VPS28 ST6GALNAC6 SNRPB NDUFB9 SF3A1 TPST1 RPS14 SMG8 GABBR1 PGAM1 TRIR NDUFS2 ABHD6 RRAGA SLC9A8 MARS2 CCND3 COMMD9 ACTN1 SUMF1 EIF3I SUSD4 TOP3A LMAN2L SLC25A51 HAX1 R3HCC1 TIMM8B ENO2 RPS11 DHRS4L2 DBNL CIB1 GRHPR GPT2 DOLPP1 UBL4A THRA P4HB SYS1 MCM4 ACTG1 COPRS HTRA1 MAX PAMR1 GPX4 TMEM216 MLF2 VPS11 AKIRIN2 IDH2 CASP6 COX6B1 BFAR RNF10 EEF1A1 NDUFA7 DKK3 CYB5R1 ZNHIT1 CALCOCO1 MT2A S100A6 FKBP10 KRTCAP2 CPSF4 GET3 CCL3L3 MRPL27 PSMC3 RNASEH2A MEA1 ELP6 COLGALT2 ATP6V0A1 RWDD2A LRRC41 NDUFA1 C1orf122 POMT1 SALL1 FBXL5 PSMA6 RPL13 C6orf52 DUSP14 SHMT2 MYD88 NAT10 TAGLN2 UBE2Z PHF1 OXNAD1 TRIM5 CNPPD1 SUCLG1 MLC1 DRG2 RTCB ENO1 KYAT1 PPP1R1B PHGDH CBY1 SNRNP25 CKMT2 MT1E SPTLC1 PLEKHA2 SIRT3 SMYD3 DOLK COL4A1 EMP3 LETM1 PBXIP1 KLHDC3 NMT1 MDH1 UQCR11 ANXA11 GSTO2 GAS2L1 DHDDS UCK1 SHISA5 RUVBL2 NHP2 RUVBL1 NDUFB8 GCN1 DNAI4 HEYL PRCP PIGT VEGFB MSRB1 SLC3A2 H1-4 SPRYD4 POP5 SERPINA3 TSPAN33 SND1 GSTP1 TMEM203 BGN LAMTOR1 RPS3 MYDGF SERP2 SSR4 PSMD2 ILRUN TUFM OST4 TMEM120A RAMP1 VPS72 CIAO2B PHB2 CD2BP2 FBXO7 PSMB3 EEF1G COX7A2L SNRPD2 ITM2C RPL38 DYRK4 DGLUCY S100A13 RPP25L POMGNT2 IFI27L1 PRDX5 TMEM185A RPS17 NDUFB11 ATP6V0D1 RPL41 IDH3B XRCC6 MRPS16 EIF3K CBR1 COX8A MACROH2A1 KIAA2013 LTAP1 DPYSL2 AMBRA1 GATD3 TLE5 COMMD7 RPL27A TKTL1 TUBB WDR83OS MRPL10 CHCHD2 WWP2 CYB5A WLS WARS1 HADH MRPL11 GADD45GIP1 COPZ1 GFAP KCNJ8 SLC61A1 FZD2 STAT3 PIH1D1 FTL CCT3 NDUFA11 PPIB RPL35A TMPRSS3 CANT1 ACSS2 PRKCZ SURF1 CRYAB PYCR2 NR1H3 TRIM47 MRPL52 SLC39A1 CDK4 IMPDH2 TEX264 RPS21 EBP TEF PPP1CA COA8 CTDNEP1 LIMK2 RTKN DDB1 PI4KB PUF60 MRTO4 PPIA NUDCD3 BSDC1 NEIL2 MAP7D1 PRPF31 PRADC1 PPA2 CERS5 TKT FGF11 NPC1 SNRPC TNNT1 NAA60 LMAN2 ASB1 PDIA4 CRYL1 TMEM97 ATG13 RPL29 MPI TBCB ISYNA1 HM13 CSRP1 SLC35B2 VKORC1 GSTO1 FBXO2 SPG21 FLOT1 JAGN1 TSG101 DYNLL1 ITGB1BP1 ERG28 MYL6 VPS4A PFDN5 NSMCE1 VAMP8 RETSAT MVD DESI1 UQCRC1 AAMP FAHD2A C1R THAP11 POLD2 HPCAL1 RER1 ECI1 TMEM147 RHBDD2 IRAK1 RANBP1 GRK5 SSU72 SLC1A4 TRAPPC3 TXN2 RPLP2 TMEM14C PSMB2 PGAM4 TRAPPC4 ADSL CFAP300 PRR13 RPL32 YARS1 NDUFB10 TMEM109 HEXA PIPOX ADD1 DNAJB12 ATP5ME HEATR6 CKB PLIN3 COXFA4 CHCHD4 SEC14L2 MFSD2A UQCRQ OS9 ACAA1 HSD17B10 POLD4 DHX30 SLC25A11 RPL37A LYSMD1 TCTN3 POLR2G MPV17 ANO10 ATP5MC2 CCT7 PSMC4 ATP6AP1 LRRC28 SPMIP6 PCNX2 GET1 CIAPIN1 AKT1S1 TRIM41 ATP5MC3 AKR1B1 CHI3L1 DBN1 TM9SF1 UBL7 VAMP2 HBB PTGDS ILF2 MDH2 DMAC1 EEF2 EMG1 AMFR RETREG2 PDCD6 NSFL1C KDELR1 EIF2B2 RPL10 TMED3 GRB2 MUL1 FAM193B SLC25A3 RPL12 MGST3 SELENOW CTSH H4C5 WDR1 PFKM RPLP1 TAB1 MAGED1 SRPRB PRPF19 TRMT112 UBA52 HSPA8 TALDO1 S100A16 RAB1B PHC2 AP1B1 PPIF TMEM25 CSNK2B RETREG3 SNRPN BANF1 UQCC1 YIPF1 DYNLRB1 ATOX1 PKIG MAD2L2

Column: 41514_2023_122_MOESM1_ESM.xlsx-supplementary_table_2-Unnamed_5; 41514_2023_122_MOESM1_ESM.xlsx-supplementary_table_4-ENHO_r_0_7
Caption: transcript as bait was re-calculated using donor age as a covariate. This approach identified 75**2**  Supplementary dataset
Genes (1602): FARP1 MT2A TMEM222 TSPO TXLNA AKAP8L TGFBRAP1 SNRNP200 GBA2 HEATR6 POM121 SIRT3 FOLR1 RTKN SGPL1 POLE3 ATXN2L UQCC1 PDIA5 TTYH2 TRIR PRUNE1 NIPSNAP1 DDX56 SMIM12 PGAP3 CEND1 GGA3 FTCDNL1 POLR3H RNF187 HHIPL1 SIGIRR SLC41A3 NAA10 KCNC4 PSMC3 GRAMD2A RPL35 ERAL1 PDE6D WLS PHLDB1 C16orf89 KCNJ14 MAPK3 RAVER1 R3HCC1 AP3S2 SERP2 PPP1R13B EFHD1 RAMP1 FARP2 DCTN2 IFI27L2 GNAI2 UBL4A COL4A1 CCDC142 PLCD4 AGTRAP WDR20 MFGE8 MYORG EFR3B ELF4 ERG28 PTOV1 SLC66A1 UCK1 AK1 HAX1 NMT1 SMYD5 NEK8 CHID1 PNPLA6 TBC1D22A ZFTRAF1 TARS2 UBC CD320 CTSA FAM168A KCTD17 ABHD14A RAB6B CHMP2A CIAO2B SUMF1 NR2C2AP TXN2 DEDD SMG6 UBE2L6 TUBB PDIA4 PATZ1 EXOC7 TMEM63B TUFM TPI1 MCRIP1 RETSAT FAHD2A NPTXR VWA1 FTL NCOA5 ELN FEM1A RUVBL2 IMP4 ANXA6 NPHP4 LRP4 MED9 PMM1 SMG8 ARMH3 ADISSP C8orf76 JAGN1 ALPL FBXO10 SYVN1 GJB5 YIF1B ELF5 IGSF8 NDUFB11 NFE2L1 XRCC3 GAREM2 ZNF416 USF2 PPIB CPSF4 EIF5A EIF4ENIF1 MTOR DRG2 HMG20B FBLN1 EIF4G1 ARMC9 TACO1 TEP1 TUBA1B ABCF2 DTYMK RPN1 BACE2 MAGED1 AMFR RYR1 TMCC2 ANKRD27 PRDX5 SEC24C TMEM185A CDK4 IGSF1 SAMM50 ABHD16A SND1 RNF4 YIPF2 ADAMTSL4 DENND2B NDUFS2 PFN1 THOP1 PSD4 RNF40 SERPINB6 RAB5C CCM2 XYLT2 KLHDC9 METTL26 UROD RIC8A MPV17L2 NDUFA2 CLU CPNE6 EIF3G TIMP1 CMTM5 CDC42SE1 ITPA POLDIP3 FIZ1 GLRX3 AGFG2 POLR3D EIF6 DLST WBP2 RAB34 PRRC2B ELOVL1 POFUT1 WFS1 EXOC3 WDR88 VSIR DCAKD GATAD2B NDRG2 INPP5K FAAP24 TMEM53 PEDS1 PODXL2 BST2 NLGN2 MYD88 CCND3 GPC3 TMEM141 NRDE2 PGAM4 RUNDC3A LMAN2 CNPY3 CD99L2 TOP3A LFNG PCBP4 PTDSS1 H6PD ZFP92 HSD17B1 CFAP68 BOC MPV17 HM13 TNRC18 SNTA1 TMED4 GNA15 ZBTB22 ANAPC11 ATG13 MAPK4 RPP25L COX4I1 H1-10 AARS1 RPUSD3 PBXIP1 ILF2 MAST2 DENND2A KCNA4 B3GALT6 PSMG3 HIRIP3 RAB4B CD2BP2 LAMTOR2 TRUB2 ZNF629 EHD2 FBXO6 ASAP3 PPP1R1B UBAC1 FGGY TLE5 LSM4 MAPKAPK3 ADCY8 DHPS NOMO3 FADS2 PSMB10 RUVBL1 SPATA2 SLC25A53 TMPRSS3 GANAB S100A16 PRDX2 MRGBP LST1 BOLA1 BOLA2 MAGED2 TBCB SNRNP35 SDS AMT PAX8 DELE1 CAD COG4 TMEM219 CHPF LRRN2 MMS19 GATD1 NOMO1 APLN NICN1 NATD1 PIGS SUOX WWOX PXMP2 ABCB8 THRA TBC1D17 TMEM132C SLC35A4 GPR37L1 GPR108 TUBB3 BLVRA MAP2K3 PGD TRIM16 KCTD13 SLC5A6 ADGRG1 GSN ITPKB DPYSL2 LIMK2 MAST3 ABTB1 NUDCD3 ZNF768 SPINDOC ASMTL ALDOC LRRK1 LSM10 TLCD1 PRKAG1 IL17RE MCAT SLC61A1 HSF1 PRMT1 NARF LCMT2 ZNF688 LGALS3BP MRPS18B KLHL26 ZDHHC24 TMEM120A RPS19BP1 TBCD ABHD11 ENTPD2 ALDOA CIZ1 PPP2R1A STAT3 OPN3 ACTR1A WARS1 AKR1A1 ENHO SLC45A1 CBR1 GPSM1 UBAP2L TFEB KDM4B SARDH WBP1L USE1 MUL1 SDHAF1 PRPF8 TTYH3 COTL1 SLC13A5 MEX3D KIAA0513 MRPS12 ACSBG1 DCTN1 TSPAN33 RDH11 MTFR1L ARF1 DMAC2 PTDSS2 TP53I11 PCNX2 NRSN2 IFT27 CLPP FAM181A COX10 CDIP1 AGPAT1 PCBD1 PRCP WDR1 SLC6A16 TICAM1 PIGV ITPK1 CYP1A1 PPP1R11 HNRNPL ALDH4A1 MTHFSD SPMIP6 ZER1 PLEKHA4 SLC25A5 GNPTG MDH1 FAH PI4KB TIMP3 STT3A AGRN CLPTM1L GABBR1 DNTTIP1 MEA1 GUCD1 TMED1 SESN2 SYNGR1 ENTPD6 BTBD6 CTDSP1 CSRP1 ATG2A MRPS7 MIEF2 MRPS24 FDFT1 PRRT3 LAS1L ACTMAP ACO2 PEX6 EZR FGF11 H2AC20 CHMP6 RNF220 TRPC4AP GART BAD B3GAT3 MYDGF XPO5 LRP10 PTTG1IP TALDO1 SHISA5 KLF15 RAF1 COX5B PES1 PC CAMKK2 FKBP8 RNF10 COMMD9 SSC5D TEF SUV39H1 APBB1 SF3A1 ARFIP2 MRPS18A VRK3 RHOC KAT8 ATAT1 NOP16 CUL7 CLEC18B ATP6AP1 NFATC1 TMEM145 CD81 CCDC134 SYCE3 LHPP RPL36 FKBP10 NR2F6 GNG7 POMGNT1 RPP25 DKK3 COG8 MPDU1 CBX7 COPG1 CCT3 MED8 NDUFS6 CADM3 CHMP4B MPI ADPRS MRPL54 HMOX2 GDPD2 TADA3 TBC1D10B PARP12 FBLIM1 MTHFD1 LAMTOR4 PHPT1 TMEM208 ZFYVE27 TM7SF2 EBP SNX17 RELA COPS7A EVI5L RGL1 DNAJB12 RARA PHLPP1 TMUB2 PCK2 ZNF580 TRIP10 SRPRB LARGE1 HECTD3 PSMA7 MPG RNF8 SELENBP1 TSPAN17 SLC16A13 ACD ATRAID MAP3K14 B3GAT1 LRRC20 TCTN3 EFTUD2 PPP1R36 PHB2 DIPK1C CD151 PNKD SURF4 PIK3IP1 BCAN OXLD1 ST6GALNAC6 SMYD3 EIF3K IGFBP2 CALM3 DCTN4 COLGALT1 MAF1 TNFRSF1A ALG12 SCAMP2 AKR7A2 POLR2K CHLSN KREMEN1 FLOT1 QRICH2 GHDC CCDC86 ACAA1 PACSIN2 TTLL4 NUP62 SCARB1 GPRC5C NOP53 SLC9A8 LGMN GPKOW ACTN1 GPATCH3 ARFGAP2 PCYT2 URB1 ATG9A MT1X POLR2J2 LRRC41 UPF1 PCCB ATP5MC1 ETV4 ARF5 GPT2 DOLK MED19 SLC3A2 TMEM147 TRAF2 PRADC1 ERBB2 PTH1R SMOX TPPP3 C10orf105 PRR5 CSNK1E NOTCH3 GNA12 MTCH1 SCAMP3 SMPD1 NPR2 COL4A2 YIPF3 ZNF324B ATOX1 USP5 SCN2B NOSIP C1R PHF1 RAB36 GAPDH PAMR1 MAL NDRG3 MMAB ABCB6 NDUFV1 MRPL4 TMEM201 ETV6 OBSL1 ZNHIT1 UBA52 RPL8 POMT2 EFNA3 CLTCL1 ITGB1BP1 AP2A1 USP39 ZNF444 CCDC22 HYKK CLK3 OXNAD1 ARMCX5-GPRASP2 GNA11 NDUFA3 LSM14B CSNK2B DHCR7 LRRC3B BAP1 CKB SEC13 HACL2 PEA15 ACTR1B PRMT5 LILRB1 LETM1 CDC34 TMEM97 LTBP1 NUDT16L1 GPR162 DGUOK SLC35B2 YARS1 CELSR2 DDAH2 PTGDS ZFYVE19 TMEM175 TCN2 GET3 STAU1 MYH9 DMAP1 SORCS2 GALE TRMT1 BRINP2 DGCR6L BLOC1S1 SUMF2 P2RY6 CANT1 PIPOX PPM1F MVK RPL10A TRAP1 TP53I3 PGM1 BCAP31 XAB2 AP1M1 TRAFD1 MCM5 TMEM216 TLN1 SLC25A19 GPI KXD1 MRPL57 SCAMP5 TMEM115 TRAPPC9 VPS11 ABTB2 PRPF31 CAND2 IFT43 MRPL41 GGA1 COQ9 HSD3B7 TNPO2 FAM32A ACP2 GTF2F1 HSD17B10 CLSTN1 ZFAND2B SKIC2 COPE MLF2 SPRYD4 TNIP2 CHMP1A PLD3 EGLN2 EPHB3 BCAR3 DDX54 APEH SF3B5 MRPL27 MYL6 ECH1 MSN NMNAT1 NDUFS3 CUZD1 HAUS4 USP20 PTMS UBAC2 SF3B2 ASB1 MRPL38 PLEKHJ1 IGF2R MRPL49 EFEMP2 PDIA6 TRIM41 EMC10 HDGFL2 TFIP11 BABAM1 LYNX1 NUDT17 ARHGAP1 HTRA2 RXRB RPL10 TOR2A DUS2 KLHDC3 RPL18 GSS MAD2L2 RRAGA TAFA5 PPEF1 FLAD1 STOML2 AP1B1 ALKBH5 CCDC51 ADGRB2 SCAP SLC26A9 HINFP NRBP1 UBE2I NEIL2 MFN2 PRPF19 VAMP2 RALGDS PSMD4 SYBU SLC68A1 ENO1 VPS28 BCKDK MNT CRIP2 CORO1B PRKCZ FAM234A PKIG ZSCAN5A PREX1 ADAM15 IRF9 PELI3 BCL7C ASIC1 ATP6V0B POMT1 ANAPC2 BCR TAB1 SSR2 MT1F ETNK2 CSTPP1 RFXANK NUCB1 ANXA11 LRFN3 HYAL3 POP5 ANO10 TMEM198 RRP7A ASTN2 NDUFV3 PSAP EDC3 SEC14L2 CTSD CHPF2 THAP11 BAHCC1 ACAD10 UQCRC1 TMBIM1 DYRK4 DDX19A COPS3 ASCC2 EHMT2 PIP5K1C RHPN2 MVP NR1H3 GPX7 UBL7 RAD23A PPP2R5D HPCAL1 PLEKHO2 DTX1 PSMB3 KLHL25 TMEM91 VPS52 MAGED4B TP53 ARMC5 BCL7B PYM1 TEPSIN C2orf72 RARRES2 POLR2C ARNT2 TEX261 GPX1 STUB1 RFT1 WDR18 CALCOCO1 CLTA HEXA CTF1 ELOB OGFR RNF185 PSMD13 TAPBP POLR2J3 PAFAH2 AKT1S1 SSNA1 SLC39A7 SUPT5H NXN VOPP1 MRPL37 RCC1L STAT5B TM9SF1 AP3B2 GALNT16 ABHD4 TUBA1A DNASE2 MDP1 CLEC17A ILK MGST3 DTNBP1 UBXN1 HEPN1 HOMER2 SNRPD2 HEPACAM PYGB CCDC107 NLGN3 RPLP2 JMJD7 UBE2T PERP NECAP2 CST3 NLE1 MTFP1 AUP1 H2BC5 GSTP1 CTDSP2 TKTL1 H2AX SLC48A1 NHERF1 PRKCSH PREB MIF NLRX1 ABHD12 RAB11FIP5 YKT6 TNIP1 IFI27L1 GRN CAPZB HDAC11 APC2 GATB SNRPN TMEM256 PLOD1 P4HB SNAP47 DNM2 LRSAM1 PI4K2A NIBAN2 AP5S1 PPIF ZFYVE1 COX6B1 IFFO1 CBLN3 NCSTN ARL8A HSPB2 H1-4 HEYL GBF1 PAQR6 CHCHD2 TEX264 TRAF7 SLC11A1 MFSD2A FBXL18 GPER1 ZNF207 BRI3BP GRK5 DCLK2 TIMM50 HOMER3 SHMT2 CYB5R1 SPTLC1 VPS4A MARS2 ARMC6 BCAS3 STOML1 SLC26A1 MRPL17 TPRG1L CDCA5 TOMM40L SMARCB1 BBS4 MRPL11 CACNA2D2 ROM1 ZDHHC3 RPLP1 FAM20C RNPEP TMEM205 ELAC2 IRAK1 SLC2A1 TM9SF4 MYL6B DEGS1 RNF167 SALL1 CUEDC2 GIPC1 ABCF3 PISD POLD4 NEURL4 SLC2A9 HIP1R PSMB6 NHP2 POLR2F DHX30 FLOT2 MAPK8IP2 WASF2 CTNS EXD2 FAHD2B PIK3R2 PPP1R16A SULF1 SLC25A11 RTL10 HIGD2A USP19 DPCD LAMP1 PAFAH1B3 PANX2 NUDT1 TMEM86A ERP29 SEMA4G RING1 JADE2 EEF1G TIMM13 EIF2B5 MXD4 RPN2 SLC38A10 CCAR2 TMEM25 POLG LASP1 ATP6V0D1 RWDD2A ZNF785 S100A1 LRRC28 PSMD8 TRIM27 AAR2 MANBAL GALNT8 ACBD6 RPS2 PKNOX1 DNAJC5 PRRC2A PTK2B VPS35L NISCH TMED3 NT5C PTPN18 NPC1 TRIM47 NCF4 PDPR MLX QSOX1 SLC25A3 PYCR2 SEC61A1 NDUFA11 PLA2G15 ESYT1 NABP2 ATP6V0E2 MYOZ1 RPS19 SPACA9 PCBP3 BRI3 IDH2 POLD2 PSMB2 POLDIP2 PRXL2A MRPL14 JMJD4 FZD8 ZNF764 PPP1R10 USP22 ABCB9 RPAP1 MRPL10 DDB1 TNNT1 GPX4 BGN VKORC1 BRAT1 SLC4A11 ECHS1 HPS6 DBN1 IVD SLC25A1 NPRL3 MRPL34 PTGES2 PPP1R18 APOL1 SYDE1 DNPH1 NDUFA9 SLC35F6 FJX1 EHD1 PRMT7 MT3 STIM1 CYFIP1 IQCC TSC22D4 PFKM MFNG PXDC1 LAPTM4A CRTC1 LYPLA2 VIPAS39 KCTD21 TBC1D9B GDI1 FEZ1 EMID1 DHRSX CAPG CALR TMEM250 MAN1B1 TNC DYNLRB1 SRP68 TOM1 PML SLC27A3 FAM193B MRPL13 SELENOW ATP6V0A1 MSRB1 CTNNBIP1 BAG6 NDUFA13 RETREG3 ZNF16 HYOU1 CLIP2 RNF26 RHOG TMEM109 ITM2C LIN37 FASN NAA60 IRF2 CAVIN2 GCDH NKAIN4 LAGE3 DDX51 SSR4 CDC42EP4 PCDH8 SLC27A1 EIF3B PITPNA WDR81 PPP1CA PLEKHA2 ASTN1 AMIGO1 URGCP TMEM9 IP6K1 TRAPPC5 SLC75A1 GBA1 NAGA DIABLO CAMK1 KCTD1 SLC22A6 CRYL1 TUT1 PSMD2 ALAS1 TINF2 VPS39 NAT10 JAM2 PLGRKT RANBP3 NUBP2 TRMT61A FGFR1 SHROOM1 EXTL3 NPLOC4 G6PC3 SELENOH AKNAD1 TUBA4A SLC38A3 PAQR4 IPO13 HES6 DDX23 RPL7A ZFP64 LCMT1 CDK16 BSDC1 ZNF74 CASP6 KCND1 MCM4 SLC25A6 RASL10A RPUSD4 VCP LRRC8A MOSPD3 PDLIM2 KYAT1 GAMT GPAA1 AGT SALL2 TRIM26 ADAMTS10 RAB11FIP3 STK10 FBXO2 GRB2 EEF2 GM2A ZMAT5 PSMB4 RTEL1 SPRYD3 PIANP DBNL TPD52L2 PDXK CLTB TMEM179B ERCC1 PIH1D1 MTA2 PCDHGC3 H1-2 HSD17B8 EPHX2 CTSB PPME1 BFAR ATG7 CIB2 DMAC1 RBM23 THEM6 DESI1 SLC50A1 SDC3 TMEM101 AAMP SHPK PJA1 NSDHL PRELID1 PRPF40B MED18 GYS1 ECI1 SMARCD3 NELFCD INF2 CCDC85C VAT1 DCTN3 TMEM176A VARS2 ARPC1A NAXE ALG1 DDOST DNPEP LRRTM1 UBB EIF3D HS6ST1 WDR46 HVCN1 PRKCD ITGB5 PSMD3 ELP5 NSUN5 SIGLEC9 COX8A PIGT ALYREF MLC1 USP11 MYOZ3 ASCC1 TCF25 SLC6A11 AOC3 DPF2 SPRN PHF23 LMF2 HTRA1 ALDH3B1 NDUFB9 CNPPD1 EIF2B2 FBXO27 ASPHD2 WDR4 TKT MASP1 ACTB STIP1 CCT7 BCS1L PNPO FAM181B LZTR1 FUOM PLCD3 EDF1 CIAPIN1 SOX13 GCN1 FDX2 RPS6KA1 PSMB5 FARSA PIGO MINK1 AMBRA1 OS9 EMC1 ATP6V1A CDIPT PEPD ZFP41 FASTKD4 STX5 TREX1 RAB1B EPHB4 ARPC4 BRPF1 MBTPS1 KIF3C BLTP2 RASGRP2 POMGNT2 RPL19 BET1L DYRK1B ECSIT ARID5A DHRS3 GNB1 KCNAB2 APMAP NDUFA7 CRAT FCGRT ELMO2 JMJD8 PUF60 MVD FAXDC2 MNMIP1 PKM GRHPR PRAF2 GLB1 SIRPA POLRMT DAP ALKBH7 APCDD1 MRPS11 FHL3 NSFL1C ELP6 WIPI2 ISYNA1 CMTR1 ARSL ENDOG ZDHHC16 FAM53B TRIM5 TBC1D13 MACROH2A1 B9D1 ERGIC3 NYNRIN MRPL53 ATG4B TUBB2B OAF STRIP1 AHSA1 HDHD3 LRPAP1 KDELR1 CRB2 G6PD ACSF2 LY6E STMN3 ADD1 SLC12A4 CRADD AIP HK1 DGLUCY TUBB2A PPP5C MDH2 SEC14L6 NSMCE1 BRMS1 DCAF11 ARL2 FZD2 H4C5 SCUBE1 MAD1L1 CTDNEP1 IDH3B RHBDD2 SLC29A2 RTL8C ETV5 SNX11 DOLPP1 HSPBP1 EPHX1 CHST12 ACSS2 TCTA MT1E OAZ1 CA14 WDR83OS COQ8B SQSTM1 ADCK2 MAP7D1 METTL2A C1orf122 WDR45 MT1G NCS1 DRAP1 TMEM132A NELFE C19orf53 LMAN2L POLR2L LGALS1 WWP2 ILRUN PSMF1 PSMG2 ZNF446 PLEKHG3 ERGIC1 ALDH1L1 MPP2 CORO1A ZMYM3 TMEM214 STK40 ZBED1 PYGM TBC1D25 RNASEH2A PXMP4 IMPDH2 PITPNM2 SMIM29 ATP1B2 SNX29 TYRO3 SLC44A2 RTCB ARRB1 ATP1A2 CAPNS1 PSMC4 ZNF740 LGR6 C3orf18 CYSTM1 QPRT PEF1 PARVB SPNS1 CTSF FBXO31 PRR3 PRELP ADAMTS19 VASH1 POU3F4 ADCY3 INPPL1 SLC1A4 RACK1 PRKAB1 PLAC9 DHDDS VASP TST ZNF672 CABLES1 PIK3C2B CHST10 PLCD1 IKBKE KPNA6 GAS2L1 FIS1 SUPT4H1 MCM2 CACNB3 GADD45GIP1 MCOLN1 RER1 TNFSF13 IFITM2 ADSL PYCR1 RHBDF1 LRRC4B PHGDH TRIM32 CLN3 KIAA2013 CYP27A1 ZBTB4 ABHD15 CLPTM1 PLEKHM1 PHC2 SYT11 FURIN PLIN3
